Paper: PMC2997057
Source: Rummagene, which extracts columns of genes from supplementary tables. Genes are given as human symbols even where the study used another organism, and not in the table's order.

Column: pone.0014221.s003.xls-15_microM_ABC-SYMBOL
Caption: and 150 µM ABC concentrations respectively, most of which resulted up-regulated (Figure 6A and **Table S3**)  List of differentially expressed genes at 15 and 150 µM ABC in PC3 cells.(1.73 MB XLS)  Click here for additional data file
Genes (183): ACSS1 ACTA2 ADM AEBP1 AGAP3 AHCTF1 AHCYL1 AHNAK ANAPC5 AP1S1 AP3M2 APAF1 ASAP3 BANF1 BRMS1 C10orf90 CA9 CADM4 CALB2 CAPS CBX2 CBX6 CD74 CDC50A CDCA7 CDH13 CDKN2C CEMIP2 CERK CERT1 CHFR CHRM3 CIITA CIT CITED1 CLASP1 COL8A1 CRADD CTPS1 CYP1A1 DCAF8 DLX1 DMAC1 DNAJB9 DSCC1 DTL DYNLRB1 EIF4H ELOC EMP3 ENO3 EPHA3 ETFB EYA1 FADS3 FARP1 FBXW7 FHIP2A FST FZD4 GADD45A GAS6 GEMIN4 GID8 GOLGA7B GRB2 HERC2 HLA-DMA HMGCR HNRNPA1 HNRNPA3 HNRNPH1 ID3 IFITM1 IGFBP3 IGFBP5 IL24 INTS3 INTS9 ITPR3 KAT2B KDM3B KHDC4 KLHL21 KLHL9 LEMD1 LGALS1 LIMK1 LPXN MAN2B2 MAN2C1 MANBA MAP1LC3C MAPK6 MARCKSL1 MAT2A MCM2 MFSD12 MKRN2 MMS19 MOB4 MRPL22 NACA NAP1L4 NEDD8 NEUROG2 NRCAM NSUN2 NUDCD3 OSBPL10 PAK6 PAQR4 PDCD11 PDXK PKM PMEPA1 PNCK POLA2 POLD1 PPFIBP1 PRDX5 PRDX6 PRKCD PRR11 PRSS23 PSME3 PYGB RAB13 RASL12 RBM3 RGS16 RHOBTB3 RPL13A S100A13 S100A3 S100P SCAP SCARA5 SDF2 SEC24C SH3D19 SKIC2 SKP1 SLC1A4 SLC35E1 SLC35F6 SMARCC1 SMARCD3 SNAPC4 SNRPB2 SPACA9 SPATS2L SPG7 SPP1 SRXN1 STK25 STK36 SYNJ2BP TAF1D TAGLN3 TBC1D14 TBC1D4 TBX2 TCEAL9 TCFL5 TIPARP TLCD3A TNNT1 TOR1A TPI1 TPM1 TSC2 TTC17 TTI1 TTLL12 UBE2F UHRF1 VCY WIPI1 YBX1 YIF1B YY1 ZNRD2

Column: pone.0014221.s004.xls-Cellular_Growth_and_Prolif-2000-2009_Ingenuity_Systems_Inc_All_rights_reserved
Caption: “DNA Replication, Recombination and Repair”. Genes clustered in the different functions are listed in **Table S4**  Lists of differentially expressed genes clustered in each IPA function.(0.21 MB XLS)  Click here for additional data file
Genes (54): ADM AEBP1 ANAPC5 APAF1 CA9 CAPS CBX2 CD74 CDCA7 CDH13 CDKN2C CHFR CHRM3 CIITA CITED1 COL8A1 CYP1A1 DTL EMP3 ETFB FADS3 FST GADD45A GAS6 GRB2 HLX HMGCR HNRNPA1 ID3 IFITM1 IGFBP3 IGFBP5 IL24 KAT2B KDM3B LGALS1 MAPK6 MCM2 NEUROG2 NRCAM NUDCD3 PDXK PKM PMEPA1 PRKCD S100P SKP1 SPP1 TAF1D TBX2 TPM1 UHRF1 YBX1 YY1

Column: pone.0014221.s004.xls-Cellular_Compromise-2000-2009_Ingenuity_Systems_Inc_All_rights_reserved
Genes (16): AHCTF1 CBX2 CIT ELOC HNRNPH1 MANBA MAT2A PRDX6 PRKCD S100P SMARCC1 SPG7 SPP1 TPM1 YBX1 YY1

Column: pone.0014221.s005.xls-Foglio1-SYMBOL
Caption: diagram and 144 genes resulted to be shared between the two lists (Figure 6C, **Table S5**)  List of the common differentially expressed genes at 15 and 150 µM ABC in PC3 cells.(0.08 MB XLS)  Click here for additional data file
Genes (137): ACTA2 ADM AEBP1 AHCTF1 AHNAK ANAPC5 AP1S1 AP3M2 APAF1 ASAP3 BANF1 C10orf90 CALB2 CAPS CBX6 CDC50A CDCA7 CDH13 CDKN2C CEMIP2 CERK CERT1 CHRM3 CIITA CIT CITED1 CLASP1 COL8A1 CRADD CTPS1 CYP1A1 DCAF8 DLX1 DMAC1 DNAJB9 DSCC1 DTL DYNLRB1 EMP3 ENO3 EPHA3 ETFB EYA1 FADS3 FBXW7 FHIP2A FST FZD4 GADD45A GEMIN4 GID8 GOLGA7B HMGCR HNRNPA1 HNRNPA3 IFITM1 IGFBP3 IGFBP5 IL24 KAT2B KHDC4 KLHL21 KLHL9 LEMD1 LGALS1 LIMK1 LPXN MAN2B2 MANBA MAP1LC3C MAPK6 MAT2A MCM2 MFSD12 MKRN2 MRPL22 NAP1L4 NRCAM NSUN2 OSBPL10 PAK6 PDCD11 PDXK PMEPA1 PNCK POLA2 PPFIBP1 PRDX5 PRDX6 PRKCD PRR11 PRSS23 PSME3 RAB13 RASL12 RBM3 RGS16 RHOBTB3 RPL13A S100A13 S100A3 SCAP SDF2 SH3D19 SKP1 SLC1A4 SLC35E1 SMARCC1 SMARCD3 SNAPC4 SNRPB2 SPACA9 SPATS2L SPG7 SPP1 SRXN1 STK25 STK36 SYNJ2BP TAF1D TAGLN3 TBC1D14 TCEAL9 TCFL5 TIPARP TLCD3A TNNT1 TOR1A TPI1 TTC17 TTI1 TTLL12 UBE2F UHRF1 YIF1B YY1 ZNRD2
